Paper: PMC8163532
Source: Rummagene, which extracts columns of genes from supplementary tables. Genes are given as human symbols even where the study used another organism, and not in the table's order.

Column: 9991363.f1.docx-0-Targets
Caption: Table S1. All the targets corresponding to the 22 index compounds in SHLI. Table S2. The KEGG Pathway enrichment analysis results of all targets (p < 0.01). Table S3. The quantified result of 22 candidate compounds in SHLI of 20 batches (n = 2). Table S4. The percentage of tested components in total solid content in SHLI. Figure S1. The proposed fragmentation pathways of Seg in the negative mode. Figure S2. The proposed fragmentation pathways of Bac in the negative mode  Click here for additional data file
Genes (24): ABCB1, AKR1B1, AKR1B10, APP, BACE1, CA1, CA12, CA2, CA5B, CA9, CASP3, MMP12, MMP13, MMP2, NEU2, NEU3, NEU4, PDE1B, PDE4D, PDE9A, PRKCA, PRKCD, PYGL, SLC37A4

Column: 9991363.f1.docx-0-Targets_1
Genes (24): ADAMTS5, ADORA2A, ADORA3, CA14, CASP1, CASP2, CASP6, CASP7, CASP8, DNMT3B, ECE1, EGLN1, ELANE, ENGASE, FTO, FUCA1, KDR, MMP1, MMP7, MMP8, OGA, SLC28A3, TREH, TYR

Column: 9991363.f1.docx-0-Targets_2
Genes (24): ALOX5, AMY2A, CA13, CA3, CA4, CA5A, CA6, CA7, EDNRA, ERBB2, ESR1, ESR2, HCAR2, HRAS, MGLL, MIF, MMP9, NQO2, PDE5A, PTPN1, PTPN22, SLC6A2, TLR4, TTR

Column: 9991363.f1.docx-0-Targets_3
Genes (24): ADA, ADK, ADORA1, AKR1C2, AKR1C3, AKR1C4, CYP1A2, CYP2C19, CYP2C9, CYP3A4, EGFR, F3, FOLH1, FYN, HSD11B1, LCK, MAOB, MAPK1, NFE2L2, PIK3CA, PIK3CB, PTGS1, STAT3, SYK

Column: 9991363.f1.docx-0-Targets_4
Genes (24): ACHE, ADRA2A, ADRA2C, ALOX12, ATIC, CD38, HSP90AA1, IL2, IMPDH1, IMPDH2, LGALS1, LGALS3, NMUR2, NOD2, NOX4, PARP1, PTGS2, RPS6KA3, SELP, SLC29A1, SLC5A2, TERT, TNF, XDH

Column: 9991363.f1.docx-0-Targets_5
Genes (24): AMPD3, BRAF, CSNK2A1, DHFR, FOLR1, FOLR2, GART, KDM3A, KDM4C, LTB4R, MAP3K14, NPC1L1, PIM1, POLB, PTGDR2, RAF1, SELE, SELL, SLC19A1, SLC46A1, SLC5A1, THRA, THRB, TYMS

Column: 9991363.f1.docx-0-Targets_6
Genes (24): ADORA2B, ALDH2, ALOX15, BCL2A1, CDK1, CSNK1D, CYP19A1, CYP1B1, FDFT1, GABRA5, GBA1, GPR55, GRK6, HPRT1, HSD17B1, ICAM1, IGFBP3, KDM4E, MAPK14, MTOR, NTRK1, SLC28A2, SLC2A1, TDP1

Column: 9991363.f1.docx-0-Targets_7
Genes (24): ABCC1, ABCG2, AMY1A, AR, ARG1, BCHE, CALM1, CBR1, CCNB3, CDK5R1, CDK6, CFTR, FLT3, GLO1, GSK3B, HSD17B2, IKBKB, MAOA, NOS2, NTRK2, PFKFB3, PTPRS, TNKS, TNKS2

Column: 9991363.f1.docx-0-Targets_8
Genes (23): AHR, ALK, APEX1, AURKB, AXL, CYP1A1, ESRRA, GPR35, IGF1R, INSR, KIT, MAPT, MET, MYLK, NAE1, OPRD1, PIK3CG, PLK1, SLC22A12, SRC, ST6GAL1, TOP1, TOP2A

Column: 9991363.f1.docx-0-Targets_9
Genes (23): AKR1A1, AKR1C1, AVPR2, CAMK2B, CXCR1, DAPK1, HSP90B1, MAPK3, MCL1, MMP3, MPG, MPO, ODC1, OPRM1, PIK3R1, PLA2G1B, PLA2G2A, PLA2G4A, PLG, PRKDC, SIGMAR1, SIRT1, TACR2
